Gene lists read by software from the paper's tables and supplementary files (Rummagene). Names were converted to human gene symbols, whatever the organism studied; row order is not kept.

Genes (7): IL10, MMP7, GDF15, MMP9, IL6, IL1B, EGF
Column: 13045_2021_Article_1198.nxml--Cytokines
Caption: EGF, MMP-7/9, uPA, TNF-α and TGF-β, are related to tumors to some extent (Fig. **3**)  Roles of TAM-derived cytokines in gynecological and breast cancersIL-6IL-1IGF-1CXCL8/IL-8VEGF-C/DEGFMMP-9MMP-7uPATNF-αIL-10TGF-β1GDF15

Paper: PMC8557603
